Source: Rummagene, which extracts columns of genes from supplementary tables. Genes are given as human symbols even where the study used another organism, and not in the table's order.

Genes (89): PIK3C2G, AGO2, H3C8, CASP7, RAD51, CXCR4, JAK3, PAK5, SYK, INSRR, CDK8, FGD1, RYBP, PRKD1, USP1, TDG, FGF7, KLHL1, NBN, PPP4R2, RASA1, DNMT3B, LZTR1, IDH1, ANK2, CNTNAP5, IKZF1, LRFN5, ACTB, FRYL, ERG, PDHA2, DCUN1D1, PTPRS, CSMD3, GATA1, SMAD2, REV1, GSTT1, HGF, SHMT1, CHD2, RPS10, POLD1, TSHR, ZAN, BIRC3, MUTYH, MDH2, TPM3, GRIK3, MSH3, EP300, CCND3, FANCA, HLA-B, KDM6A, BRIP1, ERBB2, STAT4, RRAGC, SPINK1, SESN1, TNFAIP3, NF2, ASXL3, TG, EWSR1, SOCS1, CDC73, RNF43, MAP3K14, ZNF521, MKRN3, BCL10, PAX5, NOTCH2, SLC8A1, CYP2E1, NTRK1, LATS1, AXIN1, FLT3, PIM1, WWTR1, FANCM, GNA11, EGFL7, ARID1A
Column: DataSheet_1.docx-1-ABCB1

Genes (89): SPOP, EZH1, FAS, ROCK1, SHOC2, LATS2, LRIG3, PIK3C3, H1-2, RAD51B, GNA13, NOTCH3, FGF10, NFE2L2, FUBP1, RRAS, RPS17, EGFR, IQCJ, MLH1, ZBTB2, MYB, SESN2, BCL2, XIAP, MAD1L1, TEK, POLDIP2, KDR, TNFRSF14, MAP4K3, PALB2, CYP3A4, NCAM1, DOT1L, MDM2, FLT4, FANCB, PAX8, ATIC, KLHL6, SLCO1B1, STAT5A, CHD4, BTG1, ZNF536, CDKN1A, H3C10, ERBB3, AKT1, ERICH3, PDK1, NTRK2, PIP5K1A, TAF1, REV3L, ARID1B, PRKDC, VEGFA, TGFB1, PTPRT, H3-3A, ACTG1, JUN, CASP8, CYBA, IL10, SOS1, RB1, CTCF, MSH6, FGFR1, GRIN2A, EPAS1, HNF1A, TSHZ3, SMAD3, COL22A1, RYR2, DDB1, ANKRD11, GATA2, BLM, AXIN2, IDH2, CDH1, PPP6C, TPMT, CCNE1
Column: DataSheet_1.docx-1-ABCC1

Genes (88): ZNF703, RPS19, PRDM1, MLH3, GRM3, APC, FANCC, EIF1AX, GNAQ, STAT5B, BMPR1A, LRP1B, FOLR3, IFNGR1, SLCO1B3, ATM, ERBB4, EPCAM, CTLA4, TEKT4, DPYD, MYC, H2BC5, CBFB, NTRK3, TNFRSF17, MSI1, IRF2, DDR2, POLE, MAPK1, ERRFI1, PXDNL, FAT1, TGFBR1, XIRP2, MAGI2, ARID2, ZFHX3, TAP1, IL7R, CDH10, ACVR1, RRAS2, RAD51C, SOX10, KEAP1, FGFR2, PALLD, BCL2L1, NFKBIA, RBBP8, NOTCH4, CDKN1B, AXL, NCOA3, CHEK1, VHL, PIK3CA, EZH2, COP1, SPRED1, CD274, SMAD4, PBRM1, H3C11, KAT6A, PLCG2, PRSS1, CYSLTR2, HOXB13, CRBN, SHQ1, LEPR, SESN3, CYLD, AKT2, PDPK1, SALL1, ROS1, TRAF2, FYN, FGF12, BTK, MDM4, KMT2A, TYK2, GATA3
Column: DataSheet_1.docx-1-ABCC2

Genes (87): CD276, RRM1, CDH12, CBL, BORCS8-MEF2B, EPHA2, H3C1, LRRC4C, QKI, G6PC3, MYCL, TAP2, KCNA4, CYP17A1, PRDM14, HRAS, XPO1, RAD51D, IRF4, FOXA1, GNAS, NUF2, AKT3, APCDD1, LIG3, ACVR1B, H3-3B, ERCC1, PAPPA2, SETBP1, SMARCA4, DAXX, EIF4A2, DROSHA, POLM, PIK3CB, NPM1, IFNL3, NKX2-1, EZR, STK11, SDC4, RPS24, PCDH10, FANCD2, CTNNA1, GATA4, NCOA4, CDKN2A, RHBDF2, ZNF804A, DICER1, MNAT1, TOP1, MED12, FAT3, H3C12, VTCN1, ESR1, SLIT2, RP1L1, ZFHX4, FGFR3, SLC14A2, B2M, SPTA1, MSI2, TRAF7, PRSS8, PLK2, CREBBP, ARID5B, MALT1, TYMP, KMT2B, BCL2L11, INHA, ATP7A, SOX17, TGFBR2, KEL, FGF14, PDYN, RBM10, GRM8, CHEK2, MAPK3
Column: DataSheet_1.docx-1-ABCC3

Genes (88): TRIM58, PDZRN3, EPHA3, CDKN2B, ATR, ERCC2, CRKL, CTNNA2, FANCE, XRCC1, SLC19A1, GSK3B, ALDOC, TERT, KCND2, H3C15, BCL2L2, PRKN, NSD2, PREX2, NKX3-1, RPS26, CBR1, RRM2, BABAM1, SLIT3, NCOR1, TYMS, ZNF804B, MOCS2, SRC, GABRA2, CHRM2, GATA6, KIF2B, PTCH1, RAB35, SOX2, FGF19, SETD2, H3-5, ZIC1, RAD52, BRAF, POM121L12, IGF1, DIS3, FOXL2, KMT2C, LIG4, ESR2, TGFBR3, TBP, CYP2B6, NQO1, TOP2A, C6orf118, FGFR4, SMARCB1, APOB, H3C2, EIF4E, IRS1, CDH18, PMAIP1, DCAF12L1, INHBA, GOPC, MAPKAP1, PCDH17, FBN2, MYCN, F3, MST1, ACVR2A, LRRIQ3, MAP2K1, ASB18, PIK3CD, HSD3B1, NUP93, WHR1, CD74, SDHA, RECQL, RHEB, MEF2B, RPA1
Column: DataSheet_1.docx-1-ABCC6

Genes (89): H3C3, ELF3, BACH1, FBXL7, GSTA1, FGF23, ASTN1, TBX3, CA10, XRCC2, ATRIP, ADAMTS12, PRIM2, NEGR1, GPR158, CD79A, CHST3, IRS2, FAM135B, KCNJ3, TOPBP1, DUSP4, FH, TIPARP, CDH9, IGF1R, ZNF831, INPP4A, RPL11, CYP2C19, CDKN2C, DMD, RTEL1, H3C14, MYD88, SMARCD1, SOX9, MAX, PDCD1, GABRA6, SRSF2, ALK, LRRK2, ZIC4, STK40, HAPLN1, PTEN, SDHAF2, BRCA1, FOXO1, KIF5B, FANCF, PER1, ERCC3, APOE, RECQL4, NUTM1, GEN1, TRPC5, SLC22A2, PARP1, PIK3CG, U2AF1, LMO1, HSP90AA1, RAC1, PML, EPHA5, MPL, MST1R, NRAS, RHOA, ETV1, CBR3, DCAF12L2, BCL6, SLITRK1, NLRP3, NSD3, CRLF2, KMT2D, MAP2K2, MEN1, RPS6KA4, RAD54L, CTNNB1, TET1, PPARD, SETMAR
Column: DataSheet_1.docx-1-ABCC9

Genes (88): ITPA, CUL3, RPS6KB2, BRCA2, ATRX, ALOX12B, PRKACA, TRRAP, RICTOR, CHUK, MTHFD1, TLR4, NSD1, BAP1, REG3A, EML4, MBD4, CCN6, PTP4A1, RPL35A, STT3A, GSTM1, ZRSR2, INPP4B, TET2, GALNT12, FGF3, CDK12, CALR, H3C4, GPS2, MYOD1, ZIM2, HCN1, RAF1, ERCC4, PPARG, FIP1L1, KCNT2, DNAJB1, LRRTM4, NEIL1, EPHA7, MET, HTR1A, GGH, ABRAXAS1, FBXW7, DCAF4L2, SLC22A4, ETV4, IGF2, ADGRA2, CCDC6, SLITRK2, ELOC, KMT5A, NLRP5, PMS1, CD79B, TP53, KIT, ASTN2, UGT1A1, RAC2, PDCD1LG2, AR, CYP2C8, FOXP1, FANCG, PAK1, SMO, H3C13, PARP2, XRCC3, SDHB, CSDE1, BCOR, ST6GAL2, PIK3R1, SPEN, MAP2K4, PGR, CEBPA, RUNX1, SF3B1, MRE11, E2F3
Column: DataSheet_1.docx-1-ABCG2

Genes (88): MGA, TP53BP1, SDHC, BCORL1, KDM5A, SPG7, CCND1, CDA, DNMT1, PTPN11, JAK1, BRD4, FANCI, STAG2, GID4, GSTM3, CARD11, ICOSLG, FCGR3A, UGT1A8, YAP1, PMS2, TSC1, LPL, SH2B3, ASXL1, IGFL3, PRKAR1A, MCL1, CYP2C9, PDGFRA, FLCN, RPS7, ADGRG4, EPHB1, FGF4, PHOX2B, DCK, RPL5, KLC1, RANBP2, KNSTRN, LTK, PAK3, REL, NTHL1, SMYD3, RUNX1T1, MAP3K1, MTHFR, CSF1R, CUL4A, H3C6, NEIL3, TENT5C, ERCC5, H3-4, NAT2, CENPA, PIK3R2, AURKA, MS4A3, TFE3, NOS3, SLITRK3, CIC, PPM1D, RINT1, ETV5, GREM1, HDAC9, EMSY, TCF3, GAPDH, AMER1, RAD21, EED, ARAF, CDK4, PARP3, INPPL1, ZNF217, SUFU, BARD1, SLC34A2, FRK, TMEM127, WRN
Column: DataSheet_1.docx-1-ABL1

Genes (88): TP63, TMPRSS2, PRKCI, GLI1, ADH1C, DCLRE1C, RET, RIT1, GSTP1, PNRC1, GRID1, RPTOR, HFE, STAT3, PTPRD, PIK3C2B, KRAS, UPF1, ETV6, CUL4B, EGF, PPP2R1A, CCND2, ID3, RPP30, TSC2, PLPPR4, CYP2D6, PDGFRB, LYN, SLX4, RARA, PAK6, MDC1, ENG, JAK2, CNTNAP2, SUZ12, NOTCH1, AMOT, HLA-A, INSR, WT1, SLC45A2, BRINP3, YES1, FANCL, BCR, MTOR, SNCAIP, PIK3R3, SH2D1A, AURKB, CCNQ, KDM5C, FLT1, MAP3K13, DNMT3A, BBC3, CFTR, ASXL2, IKBKE, TFEB, ERF, NF1, SPHKAP, RXRA, NTM, CSF3R, TCF7L2, ZNF423, MSH2, EPHX1, KLF4, PARP4, ARFRP1, GAST, MITF, FES, NAV3, FRS2, CDC42, RAD50, SDHD, FGF6, CDK6, H3C7, CARM1
Column: DataSheet_1.docx-1-ABL2

Paper: PMC10846301
